Gene lists read by software from the paper's tables and supplementary files (Rummagene). Names were converted to human gene symbols, whatever the organism studied; row order is not kept.

Genes (21): AHSG, AK2, ALDH1A1, ALDH3B1, CA1, CAPS, CES1, CTSH, HBA1, HBB, HBD, KRT19, KRT5, LMNA, LRRFIP1, MPO, PRDX2, PRDX6, SELENBP1, ST13, TACSTD2
Column: main.nxml--Gene_ID
Caption: proteins (p < 0.05) with a fold change >2 compared with Baseline (Fig. 3C, **Table V**)  Comparison of the ETA proteome among Baseline, VAP positive (day of diagnosis) and pre-VAP (2 days prior to diagnosis)p valueALDH1A1CA1HBDLMNAAHSGMPOKRT19CTSHTACSTD2KRT5CES1PRDX6PRDX2ALDH3B1ST13AK2HBBHBA1SELENBP1CAPSLRRFIP1

Paper: PMC8014993
